Paper: PMC9536300
Gene lists read by software from the paper's tables and supplementary files (Rummagene). Names were converted to human gene symbols, whatever the organism studied; row order is not kept.

Column: peerj-10-14084-s004.docx-0-Primer名称
Caption: to assess the effects of SERBP1 overexpression (SERBP1-OE). Information of primers is presented in **Table S1**  Primer sequences for RT-qPCR validation  Click here for additional data file
Genes (9): ACSF3, ALKBH7, CROT, LPIN3, ME3, PC, PDP1, SLC16A3, SLC27A1
